Gene lists read by software from the paper's tables and supplementary files (Rummagene). Names were converted to human gene symbols, whatever the organism studied; row order is not kept.

Genes (1650): LYPLA1, RAP1GDS1, YWHAQ, PPP1R7, G6PD, EIF3I, SURF6, SNX1, ESYT1, IK, HSPA4, ATP12A, DBI, DDX50, MRPL49, RAB7A, NHP2, CAT, GSN, PSIP1, DHPS, DCTN2, BLVRB, RPA1, HBS1L, HSPA9, OTUB1, TALDO1, AHSA1, RPL30, PTGES3L-AARSD1, RBX1, SLC7A5, ADAR, PSMD2, WDR77, QDPR, NVL, UBE2O, BCCIP, DNMT1, PDHB, NUP155, DNAJA1, KRT18, TMX1, SFPQ, ARHGAP18, SUMO1, EXOSC1, DNAAF5, MOGS, PRKAR1A, NAXE, HNRNPL, DKC1, IL18, IDH3B, UGDH, RPS6, CLTA, RPL35, RPS25, CUL4B, LAMP1, SNRPA, HSD17B10, UBA1, EXOSC4, RBM12B, OXSR1, MACF1, ITPRID2, PELP1, DNM1L, DCAF13, LGALS1, RPF2, NQO1, MTHFD2, UBE2K, OLA1, FBXO2, TXLNA, MSH6, SLTM, HSPA8, STRAP, TIMM50, IMP3, S100A10, ATP5PB, CISD1, IARS1, PSMF1, TES, MOV10, POLD1, MRTO4, CNOT1, PSMB1, ARL2, PABPC1L, HNRNPD, SLC38A2, GLOD4, NUTF2, ADK, ATL3, ITGA3, CDC37, CISD2, POLR1F, HK1, CCDC88B, ETFB, TPP2, HPRT1, CSTB, REXO4, STRBP, RNH1, GAA, TYMS, S100A4, MAP1S, TOP2A, UTP23, ASXL3, ACAT2, RO60, CAPZB, HEATR1, GLRX3, NME3, CTNNB1, VIRMA, RRP36, MAP2K2, TOMM40, POLR2H, ACTA1, CDK1, ASPM, LONP1, NCAPG, SMYD5, TBCA, SRM, RPL29, POP1, NOP14, SLC25A5, HSP90AB1, PSMD9, COPB1, NSFL1C, FUBP3, HDGFL2, UTP3, ABT1, AP1G1, NUDC, PAK1IP1, HSPA4L, CHD5, ACTN1, YBX3, GFAP, PDXK, ATP6V1C1, TTBK2, RPL35A, GAPDH, COPB2, UQCRC1, NDUFA6, HMOX1, RPL31, RPLP1, SET, MCMBP, TPM4, PTBP1, ACOT9, SARNP, SEPTIN9, RARS1, ALDOA, SUB1, MAP4, AP2B1, HSD17B4, PRPF6, DRAP1, TUBB6, PREP, AHCY, LIG3, PPM1G, RRS1, SENP3, MAPK1, MARS1, PPIF, RFC2, AIMP1, PSMD7, EIF3M, H1-4, DNAJC7, ADRM1, DDX42, MACROH2A2, TXLNG, NIBAN2, DCTN1, YWHAB, GFPT1, SRSF1, VCP, RANBP6, MYO1C, AIMP2, MGST3, FBLL1, USP14, SOD1, EPHA2, ASPH, EIF4G1, SPTBN4, EIF4E, PRPF31, SMARCA2, COPS4, ATXN10, RAB3B, CAPNS1, ATP1A1, LRRC47, RPS8, PSMA4, COPE, MMP24OS, STOML2, GDI1, EPCAM, RAB5C, BZW2, RPL22L1, CTSD, REEP6, RPL7L1, SRP14, CIRBP, PDS5B, CCDC171, SUPT16H, ECI1, NIT2, USP7, NUDT21, JMJD6, LARP1, CPNE1, SLC25A1, AP3B1, SP100, DRG1, DDX39A, S100A6, NIFK, NANS, XRN2, AIP, NUP210, PLPBP, DARS1, HNRNPLL, SCRN1, SYNCRIP, RRM2, BAZ1A, XPO1, MYH9, UGGT1, ELAVL1, ASNS, EIF4G3, UQCRFS1, MTDH, MYH14, NOP58, TOMM22, ACOT13, PRPSAP1, URB2, BCLAF1, TRPM7, ENO1, RPS29, RPL27A, NUP133, ANXA6, COPS2, FDPS, NPEPPS, LSM3, PSMC2, TIGAR, SMC2, RPL8, HYOU1, SNRNP200, NUMA1, GPATCH4, NDUFB5, PEDS1-UBE2V1, KHSRP, CRNKL1, CTPS1, RANBP17, SMARCC1, CMPK1, RPL13, NXN, EIF3B, SRP72, MYO1A, RTRAF, DHX29, NOD2, APEH, PGRMC1, YWHAE, FLII, EWSR1, PSMD14, TRAP1, NLRP2, TCOF1, CALU, TK1, RAB18, DHX30, RPL18A, UMPS, COXFA4, TPD52, PSMD6, LDHAL6B, UBTF, RPL36, IPO9, PRDX3, DLAT, PPP6C, CEP131, PABPC3, GBF1, RBM34, DDX49, CHORDC1, TRA2A, SMC1A, LARS1, WARS1, CRABP2, PPP1CB, PAIP1, NAA25, SRSF4, AK2, RPL36AL, FARSB, ADH5, RPS3A, EEF1A1, LASP1, POLRMT, FSCN1, RRN3, ACADVL, APMAP, TFG, ANXA2, DCXR, NOL8, PRDX4, PA2G4, NUCLEOLIN, BPNT1, CAP1, SLC3A2, HARS1, BAIAP2, CAPG, FAM162A, STMN1, NACA, ANXA3, DAD1, NOP9, PSPH, FAF2, ANXA11, EIF3H, RIDA, VBP1, DCTPP1, EEF2, RPL3L, KDELR2, LDHA, NUDCD2, TOMM34, WDR1, FAM3C, ECPAS, THOC2, RSL1D1, RPS27L, NHERF1, SUMO3, NOC4L, BLVRA, XRCC6, ARF5, PTGES2, SGTA, MCM4, SERPINB5, RCL1, TTLL12, GALE, SLC1A5, USP4, ZCCHC7, NDUFA12, NSF, RPL5, MAPK3, LARP4B, GTF2F1, STK24, DNAJB1, PAFAH1B1, HNRNPA0, PSMD3, SAR1A, PAFAH1B3, ATR, PSMA7, RFC1, GSS, PDS5A, C12orf43, UBA52, PABPC1, OAT, RANGAP1, FXR1, DDX27, NUDCD1, ROCK2, PLCB3, PFN2, LUC7L3, SNX2, CUL1, RANBP1, HMGA1, TOMM70, PYGB, ATP5F1C, SKP1, RPS19, NAA16, YWHAH, ISYNA1, KIF15, MRPS7, MRPL21, CA2, NOP16, PSMA5, EXOSC3, ATP5PD, TAX1BP3, NIF3L1, SERBP1, CDC73, IMPDH2, HDAC1, PLS3, CCT3, PSME1, PGK2, HDLBP, HNRNPUL1, PRDX5, CSE1L, EIF3K, TNPO2, EIF4H, DLD, IMMT, RBM3, PYGL, PPP1CA, VDAC1, POMP, USP15, UBA2, GDI2, MTREX, MCM3, GARS1, RPS16, NAMPT, FABP5, BLOC1S5, FTL, NUDT2, FLNB, SFN, MALT1, RPL10A, NELFB, RRP9, IPO11, BCAP31, RIOX2, ENO2, RPS23, PPP1CC, YWHAZ, C1QBP, UBA3, SUCLA2, MAPK8IP3, TBK1, ALDH18A1, PTGR1, ESD, NOC3L, U2AF2, ACTR3, USP36, DCD, SSR1, RPS15, EBP, RPS27, SMC3, PES1, POLR2E, UCHL3, DNAJA2, ACSL3, PSMD13, PRMT5, HP1BP3, CAB39, CAPZA2, KLC1, PSMG1, CHD4, ATP5F1B, EXOSC5, DSG2, SDF2L1, TBC1D4, PARN, BANF1, NELFCD, XPO5, TKFC, GLMN, ATP6V1A, CAVIN1, GOT1, HECTD1, EIF4A3, CCDC137, RPL32, DHX33, WRN, ACTR2, SF3A3, S100A16, PRKCSH, BRCA1, PYCR1, RPS5, SEPTIN11, RSL24D1, RALY, GSTO1, MTPN, NOM1, IGF2BP3, ISOC1, TNPO1, CNOT9, CANX, SEC23B, ALYREF, COPA, ATP6V1B2, EIF5, NT5C2, SRSF6, PHF6, GLG1, RPP14, GCLC, NONO, EIF3E, TRMT1L, PGK1, APRT, RUVBL2, KIF5B, GNL3, CTNNA3, UBE2L3, PEBP1, HUWE1, RNPEP, DSG1, DDX18, S100A11, IDI1, PRMT1, FLNC, SLC9A5, PTPA, DDX24, ALDH16A1, PGRMC2, RRP12, PNPO, HKDC1, TAGLN2, SNRPG, ABCF2, GFPT2, UBE2V2, ANXA1, PSMA3, NUP98, HNRNPU, ACTN2, SERPINB6, EIF4A2, SUGT1, OCIAD1, NCBP1, CCT2, USP39, USO1, CUL3, TPI1, IFT25, TXNDC17, IDE, ELAC2, MACROH2A1, H2AC21, TPM2, SSBP1, HADHB, CTNNA2, ABCC1, PPA1, CCDC47, BIRC6, IMP4, LYPLA2, SLC25A3, MRPS23, PRPSAP2, PHF5A, TXNRD1, SMU1, EEF1A2, TUBB4A, SRPRB, PPP2R1A, CALR, DDX10, NRDC, RAB35, ACLY, SLC25A10, TRIM25, PABPN1, ANP32E, WDR74, RBBP7, SERF2, LYAR, PHB2, RPS15A, HNRNPA3, ACO1, YARS1, ETF1, RAB6A, SMARCA5, MIA3, NARS1, SERPINB1, FDXR, CDC42, CSNK2A1, YTHDF2, NASP, POLR1A, PPIB, PSMA2, SFXN1, ACIN1, SCN4A, SSB, DDX6, PUF60, PMPCA, PEPD, EIF3F, KPNB1, GNPDA1, ALDH3A2, EMD, UBLCP1, MAK16, HNRNPDL, PGD, VDAC3, TFRC, TCP1, YBX1, ENO3, NDUFS3, RSU1, SF3B5, CAPZA1, ANXA5, PRDX6, DIAPH1, CORO1C, ELOB, RBP1, CAND1, SEC11A, IDH3A, NUP93, AHNAK2, DPYSL2, AP2S1, ACTG1, TPM1, SEC24A, RUVBL1, RANBP2, PLEC, DIMT1, CKAP5, ALDH1B1, SORD, VAT1, MYOF, SPTAN1, PSMB5, SCP2, GCSH, ANP32B, BRIX1, CCAR2, ASCC3, SLC25A11, ANP32A, METAP2, SAP18, ARPC3, TPP1, NAA15, PYCR2, ABHD14B, PFN1, ESF1, POLR1E, RAB21, GNAI2, ACAT1, TXN, RPS24, XPNPEP1, GRPEL1, SEC23A, KDELR1, EGFR, NUBP2, ITGB1, SNRNP70, ACTN4, PTPMT1, ABCE1, UBR4, RRP1B, FBL, PDCD10, POLR1C, HRNR, SRP68, NSA2, RAD23B, TTLL3, ALDH2, H2AX, DDX21, TARS1, AKR1A1, PSPC1, RPL34, CMSS1, SNRPD1, IPO4, ESYT2, HSPE1, HIBCH, YKT6, POLR1B, METAP1, MAD2L1, CAPN1, NUP160, RPS21, ACTBL2, U2AF1, IPO5, CAPN2, FNBP1L, PNO1, HNRNPH2, FGFR1, TMED7, IGBP1, PFAS, PARP4, RPL18, DIS3, COPS3, BYSL, VTA1, FH, ISG15, SART3, MRPL19, DAP3, ARPC1B, NAP1L1, MAT2B, SAE1, EIF3G, TBL3, POLR1G, PHGDH, DERL1, MAT2A, VAPB, GNL2, TMEM70, TSN, GRHPR, FANCI, PPID, MCTS2, EEF1E1, KIF4A, WDR55, BSG, LMNB2, AARS1, NDUFV1, IDH2, RPL37A, IQGAP2, IQGAP1, ABRACL, USP10, MYL6, AKAP12, SEC61G, VCL, MKI67, GTF3C1, CARS1, NUP205, ERP29, LENG8, ENOPH1, SLC17A8, SART1, CTNNBL1, HSPD1, UTP18, SNRNP40, SMARCA4, UBE2M, CD44, UBXN1, CLTCL1, SNRPF, AIFM1, TEX10, SRSF3, SMS, SF3B2, AKR1E2, ETFA, RPS3, PRDX1, SNRPA1, HNRNPR, KIF2C, DDX46, IMPA1, RPS14, MLEC, GIMAP8, HSP90AA1, DSTN, RCC2, SRSF9, FASN, RPL15, MYO1B, CYFIP2, PGM3, PPP4C, HNRNPH1, EIF2S1, CBX1, ELP3, POP5, LRBA, RPL4, PUM3, KARS1, HSPBP1, CYB5R3, NUP188, SERPINB9, MRPS27, PSMD5, UQCRB, PYGM, RFC4, UBA6, HDAC2, RRP7A, DEK, PSMC5, DENR, RPN1, CAPRIN1, PSMB2, EIF2S3, PBK, PTRH2, PSMD8, RPL12, ERH, MYH10, SHMT1, CTR9, AKR1B1, PNN, RPS20, INTS1, RCN1, PCID2, OGDH, RPL11, KTN1, SMCHD1, RHOA, PDCD6IP, TNPO3, SURF4, HBG2, AK1, U2SURP, FTH1, NAA50, RRP1, RPF1, G3BP2, GOT2, PSMG2, VPS29, SNRPE, MDH2, RPL23, PKM, UBE2H, DNTTIP2, MSN, BLMH, CDK12, HEXB, SMARCC2, GNAI1, PABPC4, NOC2L, SLC25A6, NIPSNAP1, PSMD11, CCT8, RPS12, HSP90B1, PHPT1, CCT6A, SND1, UFD1, APEX1, ACO2, PRP4K, LSM12, DDX55, ADSS2, DPM1, CSNK2A2, GATD3, FKBP4, METTL1, FASTKD4, NOP2, PRKAR2A, RPL23A, RRBP1, TPD52L2, RHOC, PTGES3, HADHA, NUDT1, KPNA4, VPS35, DDX17, SLIRP, HSPA5, DNPH1, DHX40, NUP35, SNX6, ILF2, PGM1, SMARCA1, ME1, TWF1, HINT1, EIF2AK2, PGM2, CCT7, RBM39, DNAH2, PFDN5, AP3S1, ANXA7, ATP2A2, ITPA, SON, PSAT1, RRM1, FGFR2, EIF5B, PSMC6, RBM19, RRP15, UCK2, CYRIB, MYBBP1A, SERPINH1, GANAB, PSMB4, ATP1B3, ABHD11, PFDN4, LUC7L2, NOL6, PSMB6, CTNND1, CCT5, STIP1, CDK2, KCMF1, RALYL, DDX56, UPF1, AGPS, SRRM2, BZW1, GEMIN4, CPT1A, ALDOC, NDUFA9, TUBB4B, GAR1, GSTK1, COTL1, ATIC, NCAPD3, TJP1, TMED9, CLUH, PRPF40A, KIF5C, PDGFRA, UTP25, DYNLT1, AQR, DBN1, GCLM, EFTUD2, SRRT, MPHOSPH10, PXMP2, PMM2, RAB5A, SLX9, ME2, FTSJ3, DHX9, PCBP1, RCC1, HMGB3, HNRNPUL2, RPL38, LLPH, RPLP2, NDUFS1, DPCD, SH3BGRL3, PMPCB, PSMB7, RTN4, EIF2A, AHNAK, COPS8, RMC1, P4HB, URB1, PSMD4, API5, MCM5, CLTC, XPO7, GMPS, LTA4H, ZFR, ATG3, DSP, SPAG9, DDX54, TPM3, CWC27, CSDE1, TMEM33, MCM6, ATP5MG, FLNA, TRIP10, H1-0, RAB25, LAP3, PSME2, EXOSC10, TRMT61A, DHX8, ABCF3, POP4, UTP15, JUP, FEN1, HMGB2, USP11, EIF4B, NDUFS2, WDR89, EEF1D, LGALS3BP, WDR75, TRMT112, ITGA2, SEPTIN7, SAFB, PPAN, SEC24C, GRB2, SYMPK, RPS11, AP3D1, NSUN5, PSMG3, PFKL, EXOSC9, MTCH2, ACSL4, PSMA6, PGLS, SPR, EIF4A1, HSPH1, PARK7, MYG1, RAB10, HDDC2, NPLOC4, DRG2, DDX1, AP2M1, SQSTM1, MTHFD1L, FUS, ARF6, WDR43, PARP1, CCT4, DYNC1I2, PSMD1, SLC16A3, PSME3, EIF3A, GBE1, UBE2S, DDX51, CKAP4, ACOT7, PRPF8, TMED2, MSH2, TRIP13, BMS1, NOLC1, PDIA4, AK3, NT5C, LAS1L, PSMC3, LAMP2, WDR12, CPNE3, TMED10, RPL6, TSNAX, EIF4G2, PTCD3, SF3B3, UCHL5, CEBPZ, PPA2, MAP2K1, PPP5C, EZR, HDGF, SEC13, LIG1, RGS10, GPI, PHB1, STK39, GFUS, RMP64, DYNLL1, BAG2, RPL21, RPS6KL1, NOA1, MRPS34, MYH3, MMS19, MPHOSPH6, NUDT5, NAT10, ABHD10, TENT4B, ANXA4, GCN1, COX4I1, CPOX, H1-10, NDUFS8, SSRP1, PPIH, USP9Y, MRPL43, TOP1, RAB1B, KHDRBS1, MATR3, SF3A2, HNRNPF, MGST1, PDCD11, THOP1, TLN1, MVP, TECR, SPOUT1, SF3B6, MTOR, AGL, EPHB4, ATP5MK, PDP1, RPL22, PDIA3, GSTP1, SH3BGRL, HNRNPK, CFL1, PWP1, DHX15, TUBA1C, DIABLO, COPG2, HNRNPM, TBCB, PAPSS1, TARDBP, MCM2, NOP56, UTP14A, PRPS1, SEPTIN2, H2AC1, LMNB1, TOP1MT, ECHS1, SAMHD1, NOL11, SMC4, NPM1, DCPH1, UBAP2L, COX5A, BTF3, TXNL1, H2BC12, MVD, SDAD1, LBR, PLIN3, ACP1, NAA10, AP1B1, QARS1, VPS26A, TPR, LRPPRC, RALA, EBNA1BP2, RNF40, SBDS, NME1-NME2, PNP, ARPC2, TRIM28, HNRNPA2B1, EXOSC7, MACROD1, HAT1, ARL3, DYNC1H1, ALDH9A1, EPB41L2, GSR, UBE2I, NGDN, MAPK4, MYDGF, UTP20, NOL10, ARCN1, RPLP0, RDX, IDH1, ACYP1, NIP7, BUB3, PCMT1, MROH2A, PAICS, TMPO, PRPF19, TBCD, EPRS1, CPSF6, GLO1, EDC4, ALDH1A3, SF3B1, DPM3, RPIA, THRAP3, PSMC4, NSUN2, RBM28, SRRM1, CBFB, RAB14, CAD, EMG1, TRRAP, XRCC5, IARS2, GTF2F2, TUBA4A, NT5DC1, UTP11, ALDH7A1, LDHB, TKT, PDCD5, RPL27, SRI, WDR36, RPP40, ILF3, PSMC1, CFL2, DNM2, CARM1, COPZ1, FKBP2, LSM8, HNRNPH3, RPA3, NCBP2, PPP4R3A, GEMIN5, GGCT, RPS4X, RHEB, PFDN1, FARSA, LSM1, PICALM, DDX5, TSR1, PAXX, IGF2BP2, SARS1, LACTB2, CS, STAT1, VPS13C, THEM6, WDR18, DDX31, RPA2, CHMP5, CNBP, STAG2, RPL3, PDAP1, KRR1, MTHFD1, UQCRC2, SNU13, NDUFA10, TUFM, SPCS2, PAFAH1B2, RPS13, PARVA, GNAI3, MCM7, FUBP1, DDX23, WDR3, HNRNPAB, HSPB1, ROCK1, HSPA6, NTMT1, COPG1, CYB5B, EXOSC2, CACYBP, NCAPD2, CPSF1, NLN, MDN1, NUP107, POLR2A, GRWD1, MICU3, ATP6V1E1, RPS9, RPN2, GMFB, EDF1, SF3A1, UTP4, RPP30, ECH1, HLTF, CHD3, GYS1, SEC31A, PCBD1, RAD23A, NCDN, MTAP, SLC2A1, LMNA, UGGT2, YWHAG, USP9X, LRRC59, LETM1, SSR4, GNB1, DUT, MIX23, MAP1A, SYNGR2, MRPS9, KIFBP, CBX3, ITGB4, PPIA, DDB1, ITPR3, EEA1, GTPBP4, NAP1L4, TPT1, EFHD2, RBM4, SPTBN1, PIR, CYC1, IPO7, LGALS3, USP5, MAGEB2, NDUFB10, RFC5, PCNA, HSD17B12, CSTF3, PFKM, GAMT, SPCS3, FAT1, NEDD8, ARF4, UNC45A, CMBL, XRRA1, SNRPB2, PPME1, PFDN2, NKRF, TTN, RACK1, ATXN2L, EIF3L, STON2, FKBP3, SNRPD2, REXO2, RPL28, COMT, EIF3D, SRSF7, TRA2B, DUSP15, PSMD10, DDX47, NLE1, NOP53, MAPRE1, GMPR2, G3BP1, PSMD12, SRSF5, PSAP, VAPA, MDH1, GIT1, PCK2, PCBP2, UGP2, CKB, PSMA1, SNRPD3, CNDP2, PFKP, HMGA2, EIF1, MYO6, NAE1, ATP5F1A, AGK, ATP5ME, RAN, PLS1, GDA, RPL19, GART, FCF1, ATP4A, PPAT, PRDX2, ELOVL1, EEF1B2, PTPN1, NPM3, PRPS2, MPST, DLST, SHMT2, GPD2, RMDN1, RAB1A, TOP2B, SEC61A1, DHX37, CAV1, ATAD3B, FNTA, CHCHD3, ARPC5L, ELP1, PDIA6, CLIC4, ATP5F1D, UTP6, SUPT6H, CTNNA1, EXOSC8, SUCLG1, RPL24, OXA1L
Column: supp_M900429-MCP200_Suppl_Table_2.xls-proteinGroups-ENSEMBL
Caption: Supplemental Data

Paper: PMC2849709
